Paper: PMC7540222
Gene lists read by software from the paper's tables and supplementary files (Rummagene). Names were converted to human gene symbols, whatever the organism studied; row order is not kept.

Column: v1.xml-Table_2-Symbol
Genes (9): ARC, CSF3, FOSL1, LBP, LIPG, MMP19, PTX3, SLC16A10, SLC7A5

Column: v1.xml-Table_3-Symbol
Genes (29): ALPL, AREG, BMP4, CCL19, CCL2, CHI3L1, CSF3, CXCL2, CXCL3, CXCL8, FGF9, FSTL3, IL1B, IL1RN, IL6, INHBA, LBP, LIF, OSM, PLAU, PROK2, PTX3, SEMA4A, SEMA6B, SEMA7A, SLIT2, STC1, TNC, VEGFA

Column: v1.xml-Table_4-Symbol
Genes (24): ARID5A, ARNT2, BATF, BCL3, BHLHE40, CREM, DOT1L, FOSL1, GLIS3, GRHL1, HMGA1, KLF16, MAFF, MSC, MXD1, MYC, NFATC1, NFATC2, NFIL3, RELB, RFX2, SNAI1, SOX7, VDR
